Paper: PMC4642646
Gene lists read by software from the paper's tables and supplementary files (Rummagene). Names were converted to human gene symbols, whatever the organism studied; row order is not kept.

Column: 12885_2015_1907_MOESM1_ESM.xls-SAM_ANALYSIS-Unnamed_5
Genes (51): DUSP4, CXCL9, ASPH, SCGB2A2, SETBP1, LRP2, NPY1R, CKS2, SERHL2, RNASE4, SORBS2, SLC1A1, CX3CR1, LIMCH1, COL4A5, NTRK2, STAT1, TCIM, MX1, SCGB1D2, BIRC5, SCUBE2, FMO5, CYBRD1, CXCL11, PDLIM1, TFAP2B, CXCL10, LTF, ADAMDEC1, MMP9, MAOB, KCNS3, FHL2, PIP, CCL5, VTCN1, ACOX2, TGFBR3, IFI27, CD2, ISG15, KRT14, CACNA1D, TMC5, AGTR1, NAT1, CASD1, MUC1, PTN, DST
